Source: Rummagene, which extracts columns of genes from supplementary tables. Genes are given as human symbols even where the study used another organism, and not in the table's order.

Genes (1994): SUSD3, CEMIP, FBXO16, INVS, VSTM2L, EFEMP1, FAM171B, DZANK1, ETV1, LHX6, ACOT11, HYCC1, RIOX1, MFAP3L, CCDC80, DNAAF2, POLN, PNPLA1, TLCD2, ENTPD2, TTYH2, IQANK1, PRPH, RGS17, SHLD1, BRMS1L, NXNL2, GPX3, TLE3, CD36, S100A4, ADAMTS12, ZCCHC2, BCAS4, C3, ERICH5, MAPK1IP1L, CEACAM6, TSSK6, GATA5, ISL2, ESPN, PCSK5, PLEKHG5, ARHGEF25, HGD, DIPK1A, KLHDC2, SSUH2, IL36R, PRKCQ, IDI1, SPMIP4, ZC2HC1A, NPC1L1, ROR2, EGR2, MAN1A1, FASTKD5, PRKAG3, PPM1M, LRRC26, STPG4, ZMAT1, MEF2C, MBOAT1, FBLN5, AKAP12, PADI4, ZCCHC24, CFAP74, LAMB1, GGT1, RHOU, PWWP3B, AOC2, ZNF358, IRX5, NYAP2, NYNRIN, FRMD6, NPR2, LRRC73, GKAP1, SEMA5A, AMN, GCLM, PRSS35, CSAG1, CCDC136, LGALS9B, PLA2G6, ETFDH, IGFBP3, ARHGAP5, PRDM6, STAB1, LST1, HABP4, POPDC1, GLS, NXPE3, STARD9, CFAP44, PABPC1L, FCGRT, PORCN, COL4A5, LIPG, FADS2, ZNF611, RAB37, IL11, FN3K, DPYD, NF2, TNFRSF25, TSPAN32, RND2, RARB, CHRD, C1R, PKIB, TM4SF1, CYP4F3, LRRC75B, STAG1, PLGLB1, GALC, TSPAN1, LY6G6C, ICAM5, SPTBN4, GNG11, CRPPA, SAA2, SLC12A2, ZNF799, SCCPDH, KLHDC9, ANXA3, CPLANE1, RARRES1, GPR161, SECTM1, MECOM, IPCEF1, APOL4, AGXT, TSPAN3, C10orf67, NKD2, CES4A, LRP8, SLC1A2, ASIC4, VWDE, FFAR4, GPD2, ANTXR1, CCL20, EPS8, XG, DGCR6, ATP8B2, ADGRF5, MERTK, PRKN, S100A5, SOCS4, BMP3, SPCS3, NANP, RBM11, SYTL2, PDGFA, CDH4, DOCK8, KLF4, LOXL1, GRID2IP, SOX18, GPRC5D, OSGIN1, OSCAR, ZG16B, SAMD4A, SIRT3, BPIFA1, KLC3, PRICKLE1, RAB40A, NR5A2, CRYBG1, MAP4K4, IRF5, ENPP4, MYO7A, ZNF215, TOB1, IL18R1, PDCD1LG2, PNMT, KATNAL1, SPEG, RHCG, CD302, STK32C, REPS2, ST6GAL1, COXFA4L3, BFSP1, ZNF883, FRMD3, NRTN, NEMF, TMEM229B, ZNF714, ELMOD1, PIGZ, CYP39A1, MAP1B, SLC30A3, HOXB9, EHD2, RNF182, SPMIP8, AOC3, ACSS3, TMEM260, AKR1C3, TOX, TACC1, NCCRP1, EIF4E3, OAS1, SLC38A6, ERV3-1, CKB, CRYL1, SELPLG, CNDP2, THRA, DIO2, RPS6KL1, F3, SQLE, BBS9, VTCN1, TMEM158, FNDC4, PPFIBP2, TRABD2A, MCIDAS, PLAC8, ZNF138, IL20RB, TAS2R4, KMO, C11orf86, ARHGAP18, GCNT3, ALOXE3, RAB7B, ABCC2, SNAI1, PIK3R3, TRPC1, NPTX1, FBXO30, ZNF571, RBPMS2, BMP4, COQ6, TTC23L, ADAMTS7, CD6, SLC25A42, ENOX2, TREM1, GPR17, NIPSNAP3B, ARL4D, HES7, ZNF655, STEAP2, WNT5A, MYO1F, RNF122, EDN2, GABARAPL1, KRT23, DUSP1, OSGEPL1, EFS, PRELP, HSPA6, ANKRD50, TFCP2L1, DPP4, PCNX4, ST6GALNAC1, TEX14, DNAL1, DERL3, GSTM4, AQP5, HSD11B2, PYGB, RIPPLY3, EYA1, TNFSF15, SIDT1, ZNF71, TNFSF9, DEPDC7, CLU, CDYL2, PTGIS, VPS37D, PKP2, LMCD1, SPATA6L, MUC4, CD160, KIAA0825, CBLB, LRRCC1, ZNF469, BCL6, COPZ2, WASF3, TMEM64, LRRC8C, KITLG, EEF1A2, GGTLC1, TLR4, TUBB2B, ST6GALNAC3, TBC1D10C, MAP2, PCSK9, IGSF1, CRLF2, CERS1, IL27RA, CEP85L, CPT1C, GIPR, UNC5A, LTBP2, LIPM, DAPK2, SKP2, TCF7L1, MAMSTR, TIMM44, DMAC1, CRLF1, CARMIL2, TRAFD1, AADACL3, GCSAM, MSMO1, KCNN4, PPM1L, SLC4A3, COXFA4, NPL, B3GALNT1, PPP1R3G, TECRL, MYRF, CDKN2C, SLC9A9, RPA3, CDH5, ALCAM, NBN, NALCN, PRR5L, FBXO34, ZNF502, HSD17B7, SH2D3C, BMERB1, CCDC74A, LEMD1, CIART, IGSF10, TAFA3, TMEM53, LRRC37B, HKDC1, POLR3F, ARHGAP26, SLC22A11, FGFR4, ZBED11, FBXO17, HSD17B1, SNX8, BATF2, KLRG2, PCDH9, GAREM2, CMKLR2, ZC4H2, DOCK4, MPP1, MAP1LC3B2, TCN1, IGSF11, ACBD5, ABCA4, CABYR, ADGRE2, ANK2, CACNA1F, ZNF528, TMX4, COL17A1, PID1, SNPH, PSIP1, MTMR2, TMEM106B, SLCO4A1, ZNF14, C6orf52, CCND3, ZNF559, FHL2, SBF2, FSIP1, SALL2, LRP12, CATIP, MB21D2, CELF5, PEAR1, GOLGA7B, EPHX1, CA2, C12orf60, CIMAP3, HOXB5, CCDC85C, KCNMB4, MAP3K5, CCR1, WDR7, TENT5B, SNX25, SLC7A8, TMEM191C, NGF, VIPR1, ANXA4, NAMPT, MAPK8IP2, CD99L2, C18orf32, MPZ, ACOT1, PCNA, SERPINB8, LEF1, LGI3, ZNF441, JAZF1, SLC30A2, TUBB2A, CD72, RAB3IL1, NT5M, NPIPB2, ANO1, RINL, DDT, SORL1, ROBO1, KLHL31, DGKK, MYO18A, CST3, HOMER3, ZNF443, AQP2, FOXQ1, NANOS1, MESP2, COX16, PHOSPHO2, RSPH14, RADX, TEX19, SH3KBP1, ARHGEF37, RGS5, PSMC6, SLCO1B1, SLC13A3, TNNT2, DENND5A, TENT5C, TFPI2, NOD1, CREG2, B3GAT1, UNC5C, PCDH12, CA12, ACAT2, NUAK1, IL17RD, CC2D2A, SRRM3, OSTM1, THNSL1, TH, SESN1, MUC5B, ALDH1A1, DPYSL5, DAB2, ERC2, ZNF888, ABCB11, P2RY1, GINS1, CHST10, PIP4K2A, NFIL3, VKORC1L1, IAH1, PTGR3, TMEM191B, DNAH2, AXIN2, NMNAT2, UGDH, FNTB, MTURN, LBH, CASKIN1, CEP170, ATF7IP2, FIGN, FAM20C, SLC4A8, EGR1, PDE4B, CHRDL1, ZNF117, EDN1, ILDR1, GABBR1, KCNJ12, NNAT, KLHDC7A, SAMD14, NPAS1, TUSC1, MGME1, NRG1, PLAG1, FAM171A2, DENND5B, BEND7, CYP2C8, ARHGEF38, VSIG10L, MAPT, POU6F1, ACSL1, TPST2, MID2, NPTXR, SULF2, ABHD2, FBLN2, NUBP1, CRISP3, BCL2L14, LRG1, KRT17, TAS2R10, SRD5A3, AREG, METTL27, ETS2, TNFSF10, MCC, TRNP1, MGLL, ADAM12, IGFN1, RBP4, MAPK4, CCDC39, SYNE2, SEC14L4, ZNF347, CEP112, ALDH4A1, SMARCD3, IGF2BP3, ARHGAP42, USP42, LACTB2, GPNMB, KRABD3, HES6, HS6ST2, ENKD1, GBE1, RNGTT, IRAG1, OSMR, CDH13, HEYL, LANCL2, MANSC4, MAP4K5, CACHD1, GAB2, PDE11A, MYO3B, GYG2, PRKCG, CCNE2, PRSS16, PLEKHH2, ZNF430, PSTPIP2, CPM, SMIM3, SLC39A2, PPP1R1C, KCNK2, CDH2, ZSCAN31, IL2RB, PFN4, SLC39A11, IGLON5, EPHX4, RBM24, RNF41, EGLN2, NPNT, SMIM10L2A, ABCC1, BCAT1, NR0B1, FABP6, MALSU1, RNF157, NAV3, HIBADH, SOX6, ARHGAP30, CDH26, ZNF829, SIPA1L1, UGT1A1, NUDT6, ABI1, HIP1, CLMP, SLC44A5, PDZK1IP1, C8orf82, MACIR, GPR156, MAML3, SLC12A8, ANKRD35, OASL, ANKRD13A, MYBPC3, IFI16, GSTO2, ATP6V1D, C3orf52, MEPCE, ZNF713, NFKBIZ, TMEM156, ZNF691, SEMA3C, TNFSF13B, LHX9, THEM5, SEMA6B, SYNE3, CLIC2, ABCA10, SLC2A14, MROH2A, ERG28, HS6ST1, SUN1, LYPD3, SPA17, ANG, DAB2IP, NGFR, SPARC, LPL, RGCC, TLR2, ARFGEF3, ITGA1, LRRC71, CEACAM1, ZNF254, GREM1, CKM, POU2AF3, SLC52A3, ZNF699, PPID, FRY, POLE2, SLC47A1, ADAP1, NPR1, CD207, ESRRB, MACROD2, ZNF431, NRBP2, HSD17B14, IQCN, PYGM, NIPSNAP1, KRT4, ABHD12B, CHLSN, FZD10, SMARCA1, RIC1, DMBX1, PHEX, CD3D, SDR39U1, ODAD3, ZNF273, OR10A3, PADI3, UTP23, KALRN, MSN, ADRB1, SOWAHD, GABRE, PLAGL1, SPDEF, ZNF616, GBP1, ADAMTS20, PAX6, IER3IP1, TMEM150C, PSMG3, CXCL1, KRT13, EMP2, LRRC69, CFAP61, OAS2, ERP27, SEMA6C, BMPR1B, SH2B2, TMPRSS4, APMAP, HSPA2, PCDHGA2, S1PR5, APBA1, STEAP1B, PTK2B, SPIN3, TNFRSF14, CDH7, GJC2, ADAMTS13, SAA1, DNAI7, IFFO1, CDC50B, ADAM23, ADAT3, CLEC7A, ZBED3, SLC51A, GRIN3B, SERPINB5, NBEA, AGR2, DDIT4L, HOXB13, PLSCR4, ZNF583, FUT8, CCL22, SERPINB4, VEPH1, SESTD1, SCNN1G, SLC22A31, ZNF440, B4GALNT4, ANXA6, MDGA1, CLXN, FYN, GNAZ, PMS2, DCLK1, H2BC5, APOE, BCAS1, NGEF, PDZK1, MORN3, LY96, PRR15L, VIM, ASAH2B, MAB21L3, EMILIN1, WNT7B, ZNF320, DNAJC12, FAM237B, AKAP14, PEX11G, BEX2, C5orf46, CCDC102B, BCOR, CYP2U1, PGBD2, SPATA13, C1GALT1C1L, SLIT2, AKR1B10, TMPRSS2, SERPING1, SLC1A6, ADAMTS9, ACE, SLC2A6, GAL3ST4, ZNF488, MARK1, GSTT2, OPRL1, KLHL4, TRIM6, CBFA2T3, ITPRID1, ZNF287, EPS8L2, ARHGAP28, PARM1, PTPDC1, KIF17, IRX6, ZBTB10, CALML5, NSDHL, DEGS1, TRIL, ASPHD1, ATP1B1, SPRR1A, LDHC, KSR1, EMB, HLX, AKR1C1, INPP5D, PLCL2, GNL3, VSX1, CLCA2, DLL3, EVA1C, SPRED3, DAGLB, SERPINB3, CPS1, BBOF1, PLPP7, ASPRV1, SUSD5, MPC1, SLC27A1, PPP2R5E, GREB1, HSD17B6, FAM89A, ARMC2, MCTS2, IGSF23, ATP7A, DYNLRB2, PNCK, PROSER2, ARL4C, KLHL29, SPTSSB, FAM184A, ITGAX, MMP28, RHOG, H2AC11, SCNN1D, HORMAD2, HNMT, DCAF13, PCED1B, CFAP92, ARMCX4, SYNGR3, FOXJ1, YPEL1, KREMEN2, PLEKHG3, COL4A6, ZNF385C, TMEM71, MLXIPL, TTC7A, CACNB4, EFR3B, COL6A2, DSTN, IMPG1, FN1, DMAC2L, GPD1L, PRSS12, ANKRD22, PLPP6, ANKRD24, RNASE1, ITGA2B, PPM1E, HMGB3, TTC34, RDH10, CD74, RASGEF1A, CD40, COLEC11, CATSPERB, RRAGD, CCDC110, MUCL1, NHERF1, CRYBB3, MEGF10, MMP14, NOTUM, CACNA1I, STARD4, F7, GLIS1, KNDC1, SGK1, ATF5, STING1, TOMM7, ZC3H12A, ADGRA2, ATXN7L2, LGALS9C, TENT5A, ACBD7, MNMIP1, C19orf38, SAMD12, RAB29, LARGE1, SGSM1, THEM6, PHACTR3, IL20RA, SLC25A21, ZNF407, CILP2, CERCAM, MYL9, MAOB, ERFE, TMEM198, OSBPL6, MMP13, C1orf116, EFNB2, PSMA3, MSRB3, SLC7A7, FUOM, CD14, SEMA3D, ALDH3A2, ZNF467, TRIM15, CISD1, FANCM, HS3ST2, CD164, KCNJ13, AXL, TRAF5, CYP4X1, DRAM1, MAGEA12, MAP9, TMCC2, LRRC10B, H2BC11, ZNF816, DENND10, TBXAS1, CCDC88A, DNAI1, ACRBP, ARF6, NAALADL2, KIAA0930, GMFB, SYT5, ASB9, FLRT3, ZNF680, MPIG6B, RNF144A, BRSK1, ZNF568, SLC9A2, RFX3, KCNJ18, NFATC1, TNFRSF1B, GZF1, FECH, BDNF, FRMD5, HIC2, RASSF9, ARR3, PDE4C, TCHHL1, OGDHL, SNAI2, SERPIND1, SLC7A2, ECHDC1, PPP1R18, TBKBP1, GLUL, STS, GASK1A, MACROH2A2, NCR3LG1, KCNG1, SMIM10, ITGA11, NTSR1, HSPA1A, ADGRD2, BRSK2, L3HYPDH, FTCD, GRIP1, ACP3, GNE, DRD3, RASGRF1, GAS2, CHRND, TSPAN12, EGR3, ZNF880, SLC43A3, SLC10A5, C1S, TLE4, DDIT3, GPX2, MIPOL1, SOCS2, ARID3A, TXNL1, BHLHE41, PRR22, KLHL7, GJB2, C1orf115, DDIT4, SMARCA2, HSPB7, KATNAL2, LIPE, EVA1A, UHRF2, ZNF331, ASF1A, IFNE, UBXN2A, ADAM19, DCLK2, HSPA1B, ABHD12, SEMA3E, GRIA2, BPIFB1, SPP1, PDE6A, ST8SIA4, IFFO2, RYR1, SHD, SLC5A7, PFN2, EGR4, TRIM9, SLCO2B1, YJEFN3, PHF7, SHROOM1, ZNF630, BANK1, TLE2, GNAO1, SLC43A2, RRAS, EVI5L, ZBTB7C, CYP4F11, KISS1, RPS28, FAM241A, LRP1B, AP5S1, ENDOD1, BEAN1, TTLL5, TTC22, BAIAP3, WNT3A, ACKR2, SLC2A10, ARL10, NFKBIA, MATCAP2, EIPR1, WNT7A, CLDN1, KCNF1, FGF18, RNF2, COL6A1, GPR158, FST, COL12A1, MAPK10, IFI27, MAGI2, RANBP6, INA, FAM151A, ENTPD5, IGFL1, CYP2W1, PLCG2, PRODH, CAMSAP3, CLCN4, TIMP3, TLCD3B, HMGCLL1, SLC15A1, MAGEA3, PECAM1, QPCT, CLK1, RTKN2, ZG16, SOX7, TBC1D8B, P3H1, FAM161B, ME1, AMOTL2, STARD5, IGFBP5, PLEKHA4, INPP1, SLC2A3, STEAP3, PDZD7, C9orf152, PLEKHS1, SH3PXD2A, SHC2, KEAP1, WDR89, PCBD2, FUZ, LY75, ADAMTSL4, GSDME, RBP1, ARMH1, COMMD3, KYNU, ZNF114, SLC35G2, SPRY1, CREB5, SLC27A2, PDZD2, ACOX2, PDZD4, MAST1, EPM2A, FLG, FKBP3, CXADR, ABCC5, DHCR24, SLC16A10, GTF3C6, DGKG, KANK4, PIANP, PGCKA1, EMID1, CORO1A, ARMC3, CEACAM5, SPACA6, SLC35E4, SAMD15, ASGR1, H2AC6, COL5A1, MIS18BP1, IFT25, DIO3, RAVER2, LPAR1, VGLL3, TUBB6, ANKRD33B, ACTBL2, RPH3AL, AKR1C4, FOXN2, OLR1, MCCC2, SLC30A4, EBF4, SERINC2, DIXDC1, TNIK, LAYN, ZNF418, NRSN2, PLA2G10, STEAP1, RASIP1, SEC11C, FHOD3, WDR31, CELF2, THBD, WIPI2, JAK2, KLHL28, RECK, KANK3, ASL, ZNF365, H2AC25, ELF5, PRKD1, SERPINE2, ZNF615, CD19, PODNL1, CHD3, CRYAB, VILL, SAA4, IYD, FAXC, RCOR2, ISM1, GATA6, HOXB6, PPP1R3F, PLPPR3, VEGFC, HPGD, IL1A, ZFYVE28, PIGN, SLC26A7, MSMB, ZNF160, TGFB1I1, NR4A2, OTX1, LY9, SGCB, ELFN2, CLCNKA, HOXA3, G0S2, PPM1J, ZNF391, SLC6A14, PHGR1, CCSER1, ZMAT5, GRB10, NDRG1, ZEB2, ENPP1, RGS2, NFE2, CASP1, TMTC1, ELOVL3, ENTPD3, RNF125, TNFRSF11A, FAM131C, CYS1, MAST4, DNAAF9, ZNF618, PELI2, H4C8, ZNF501, KCNK3, FOXG1, SAMD9L, ADAMTS10, TTC6, UPP1, AKT3, GPR176, KIFC3, AIFM3, NEO1, DAW1, GBX2, DEMA1, CYP27A1, CARD11, SH3BGRL, PFKFB3, MSI1, ZNF80, ST18, ACSS1, ONECUT2, CIB2, GCK, IL1B, CDKN1C, OSR2, NEURL3, SLC26A2, TOGARAM1, TBX4, RAB11FIP1, MSRA, REEP2, CYP27C1, SNAPC3, SLC49A3, GPR162, SH2B3, SGPP2, THEMIS2, C4orf33, NRCAM, ARL8B, GPSM1, COL8A1, GPRASP2, PPP1R3C, UCP3, LFNG, RNF39, IL1RAP, SGPL1, AMPD1, ZFAND2A, MME, SLC6A6, RNF222, CHCHD10, SLC1A3, ZNF12, FOXA1, MEIS2, SEL1L3, ZNF813, ST6GALNAC2, MOXD1, SSBP2, PSCA, KDELR2, TMEM52, PBLD, OTULINL, MCM9, GOLGA8N, MFAP4, SLC8A1, NCF2, CATSPERG, TLN2, NECTIN3, FBP2, CTSE, ADAM11, DNAH11, FJX1, IFITM3, CYP4F8, AKIP1, BLACAT1, FAXDC2, APBB1, MUC15, NR4A1, RP9, RCBTB2, PIK3AP1, RCN3, ATP12A, ANPEP, KCNQ4, LDLRAD1, DOC2A, VSTM5, NLRP6, ADAM32, CBR3, EPSTI1, EDIL3, MEGF9, KRT5, CTSL, RNF112, EPHX2, APOD, ISM2, ALDH2, EGF, PPP1R15A, ATOSA, DYRK3, CTH, DDTL, IFT70A, BICDL1, HOXC11, CCDC171, TRIM31, MICALL2, INSL4, AGA, GLDN, DDX60, HSD3B1, NIN, PGF, CAPN13, ZDHHC9, CNNM1, QPRT, PDE6G, SYNJ2, DOCK10, ALPK1, SMC1B, AK7, RASGRP2, CCRL2, CRCP, DNAAF11, PDGFRL, SLC39A9, CD164L2, ZNF700, NMB, SLC2A12, SRSF5, PACSIN3, SLC29A3, LRRC4, WIPF3, TMIE, SNX24, LY6D, EFCAB6, KLF8, PRXL2C, ITPR1, ST8SIA6, DHCR7, DYNLT2, PIAS3, NUAK2, FHL3, ATP1A3, CAV2, PLAAT2, EBI3, NEDD9, GSTM1, ABCC4, MRC2, ADAM8, ERN2, TMEM59L, CLGN, SMIM10L2B, SSTR5, OSBPL5, PLLP, FAM124A, ATP2B1, ECI2, TMEM256, RAB31, CHIC1, GPR135, KAT6B, CXCL17, CORIN, EXT1, BASP1, IGFBP4, WDHD1, SATB1, PCDHGB2, AMIGO2, ZNF468, N4BP2L1, CSKMT, GPT2, BPIFA2, ICA1L, ACKR3, MCM8, F2R, SLC45A1, LIMS2, SCEL, FAM220A, GRHL3, PAQR8, MBNL3, UBL4B, CYBA, BMP7, GALNT9, TLR1, ADCK1, TP63, HSPH1, ZNF280B, MCF2L2, PRR16, SNX10, CACNA1H, FOLR1, NAP1L5, AR, TTC33, SNTA1, MYH15, ISL1, IFI44L, GCNT1, S100A8, G6PD, MPDZ, ZMIZ1, P2RY6, BTBD19, FAM221A, MRPL18, ALDH3A1, RAPGEF5, MMP11, ADA, GPCPD1, EPB41L4B, NOG, BIK, TGFBR2, ITGB2, PRKD3, ROM1, FAM167B, RHOBTB1, GALNT10, LAMC2, KCNH3, YBX2, PIK3C3, FOXO6, SH2D5, ENTREP1, GPRASP3, AP5M1, ZBTB1, NCMAP, EYS, GAS1, TMOD1, SHOX2, GNB1L, CARNS1, GLP2R, ARAP3, RAPGEF3, SYDE1, MXRA7, SNAI3, MAMLD1, NRIP3, AMY2B, PDE4D, REN, RNF216, RETREG1, CARS1, PRSS53, FMO5, CLPSL2, SGPP1, ASPNAT, TNFRSF18, ATXN10, ZNF575, CAMK2D, LCP1, SYT1, PCLO, CYP4F12, SUN3, LMOD1, ANXA10, MYCBPAP, SLC29A4, TRABD2B, IFNGR1, FOXC1, FCRLB, TNFSF12, TET1, MGAM, TTC39B, SLC9C1, CTSO, JAG1, PTGER2, GNA15, TMOD2, PMP22, RNF43, RASL11A, SMIM20, RND1, TFF1, TRPC4, ADGRG5, TMEM169, DENND2C, LDB3, VWA7, HES2, IPO7, CAV1, BAMBI, MAP1LC3C, KIAA1549L, CD274, CORO2B, ADAP2, TMEM92, FGFR1, PIP5KL1, IL6, USP44, PGC, BAK1, FAM222A, PRAME, HSH2D, PAG1, RLN2, SP8, INPP4B, ANTXR2, NDUFAF4, FOS, PYGO1, ZNF555, NSUN3, TMTC2, HS1BP3, CDH23, ERO1B, CCDC169, PGAP2, FBXW10B, CYRIA, SRGAP2, PRAG1, LGR6, FGD1, AHNAK2, PRX, RIPOR3, ZNF607, SLC5A5, H3C8, ADGRL2, INSIG1, IL1R2, IRX3, PLGRKT, ETNK2, MAMDC2, CLEC2B, MUC1, C1QL4, ZMAT4, RERG, FHL1, RHBDL2, SMAD6, SMIM31, FOXN4, SIMC1, GLI2, GFY, APOL1, CCDC74B, TMEM145, SLC45A4, RUNDC3B, EML5, DNHD1, FRMPD3, SSBP3, PBRM1, GRIN2C, IZUMO1, PRDX1, BRCC3, HOXA1, CEP43, DZIP1L, SSNA1, XRN2, SELENOM, CDC42EP5, KCNQ3, PRTN3, SAT2, SLC19A3, TPST1, MFNG, EMP1, FPGT-TNNI3K, ACHE, RALGPS1, XKRX, GDA, PTGS1, SH3BP1, PROX2, FLT1, RFLNB, MEIOB, EXOC5, CA9, DDHD1, ABCB4, LRRC74B, TTC7B, RNF217, WAS, LMO3, RHBDL1, PARD6B, DEPTOR, MCAM, PPIF, IFI44, GPR137C, DYRK4, LIN28A, DKK3, FAM177A1, PRDM11, CTNNAL1, MX2, LONRF2, STRA6, RDM1, RADIL, DNAJB12, KRT3, CFAP300, EVL, IRF9, SACK1E, DIRAS1, KCND1, HHIPL2, SDK1, OSBP2, AP3B2, CD55, FOXD1, MMP2, CTSC, TMEM269, MYO1D, SEMA4F, SETBP1, OR10A6, CXCL8, HYAL1, ZNF596, SIGLEC15, TMEM38A, CACNA2D4, YPEL4, ABCA13, CAVIN3, IL17RE, WSB1, MOB3B, BTN2A2, RELL1, ITGA7, PON3, AP5Z1, AK3, GSDMC, SMIM1, SMKR1, LRAT, PTGFR, CCN5, SIX4, HTR2C, USH1G, MCOLN3, TP53INP1, ATP2B4, EMC10, ZNF662, EXTL1, CCDC126, NHERF2, CD8A, TUBB8, KCNH2, KLF6, ALOX15, TRIM29, ID3, SPINK5, COX19, TUBA1A, HOXA2, NTN4, PLEKHD1, PTX3, CRACR2B, UNC5B, PTPRK, GALNT18, GNG4, CCDC160, RHOD, IL7R, CROT, DLX2, FASN, ELAPOR1, DNAJC15, ZNF266, VTI1B, CYP2B6, NLRP10, PCYT2, PLIN2, CYSRT1, ENPP5, UNC13B, TMEM121, ATP8B4, SDCBP2, HAP1, POLR3A, EYA4, SIX2, DEFB1, CEP19, KCNK6, DST, CALHM3, ST8SIA1, LRRC8E, RLN1, AMZ1, GSTM3, RAC1, BHLHE40, VSTM1, CYP8B1, AGTPBP1, KIAA0319, HPCAL4, CAB39L, PDLIM4, PLXNB3, TMEM171, RNF24, KLF9, DLC1, AADAC, PRSS2, CDCA7L, RAB15, DSC1, UST, NEURL1, P3H3, DLGAP5, LHX5, MT1F, RASSF2, MRAS, FSTL5, SULT4A1, SPOCK1, NUP210, CYTH3, PLEKHF1, NCAM1, INHBA, GJA5, FAHD2B, MYLK4, GADD45A, FKBP1B, VEGFD, NETO2, RIBC2, IQGAP2, DPF3, PLAC1, WDR41, CAMK1D, ADCY1, STMN3, SERPINE1, SLC4A11
Column: 12935_2019_836_MOESM4_ESM.xlsx-Sheet1-GeneName
Caption: treatment. For this we compared PC9GR to PC9 cells and found over 2600 DEGs (1**4**)  Additional file 4. Differentially expressed genes in PC9 cells and PC9GR cells

Genes (92): HLA-B, NGF, ANXA10, TNNT2, RELN, QPRT, TRIM31, RNF222, SERPINB5, RASSF9, CEP85L, SLC37A2, CA9, PADI4, CYP4F3, GGT6, CCN1, IFITM2, CHD5, DAB2, EPHA4, MALL, PSG5, SLC1A3, SERPINE2, SEC14L2, COL5A1, GALNT9, HTR7, ABCA1, PLCXD3, CDCA7L, VEGFC, OVCH2, EDIL3, SIRPB2, GAS6, HEG1, TCN1, GPNMB, VTCN1, SNAI2, BAMBI, MMP13, DKK3, SEC31B, ID1, ATG16L2, SUSD2, PADI1, NMB, MOB3B, RARRES1, KLF8, ALDH1A1, GPX2, PLAT, PCSK5, CREG2, EREG, PECAM1, ESPN, ATP6V1B1, NRP2, STC1, DGKG, ABCG1, CORO6, IGLON5, SYPL2, UBL4B, ICAM5, AKR1B10, KRT9, RASSF2, SOX9, GABBR2, PTGIS, RASGRP2, AADAC, TMPRSS2, SLCO2B1, KRT3, MAG, CTSC, SLC7A7, ANKRD1, AKR1C1, SERPIND1, EGR1, MN1, AKR1B1
Column: 12935_2019_836_MOESM1_ESM.xlsx-Sheet1-Gene
Caption: 99 genes differentially expressed between group B and A (Fig. 4a, b) (Additional file **1**)  Additional file 1. Differentially expressed genes in PC9 cells before and after treatment with apatinib

Genes (93): SEC31B, SOX9, ABCA1, CCN1, MMP13, IFITM2, RNF222, COL5A1, CREG2, VTCN1, ESPN, SERPINB5, SIRPB2, SERPINE2, AKR1B10, GGT6, PECAM1, UBL4B, RASGRP2, SYPL2, NRP2, VEGFC, NOX5, RASSF2, GPX2, CDCA7L, EDIL3, HLA-B, MALL, RASSF9, MOB3B, KRT3, HEG1, PLCXD3, KRT9, CEP85L, EREG, SNAI2, STC1, SERPIND1, SLC37A2, TCN1, DKK3, PSG5, PLAT, ABCG1, HTR7, IGLON5, TRIM31, RARRES1, CORO6, PTGIS, PCSK5, CTSC, NGF, GPNMB, AKR1C1, RELN, GAS6, MN1, OVCH2, SLC7A7, SEC14L2, MAG, ICAM5, DAB2, EPHA4, NMB, SLC1A3, QPRT, TMPRSS2, ALDH1A1, ID1, ANKRD1, AKR1B1, ANXA10, SLCO2B1, GALNT9, CHD5, ATG16L2, TNNT2, BAMBI, GABBR2, KLF8, AADAC, PADI4, EGR1, CYP4F3, SUSD2, PADI1, ATP6V1B1, DGKG, CA9
Column: 12935_2019_836_MOESM1_ESM.xlsx-Sheet1-GeneName
Caption: 99 genes differentially expressed between group B and A (Fig. 4a, b) (Additional file **1**)  Additional file 1. Differentially expressed genes in PC9 cells before and after treatment with apatinib

Paper: PMC6498592 (part 2 of 2)
